Paper: PMC8245698
Gene lists read by software from the paper's tables and supplementary files (Rummagene). Names were converted to human gene symbols, whatever the organism studied; row order is not kept.

Column: DataSheet1.docx-1-Gene
Caption: Click here for additional data file
Genes (19): BAX IL6 NFKB1 MAP1LC3B CDKN2A CASP3 GAPDH PINK1 TP53 MMP13 CXCL8 TOMM20 SOX9 ACAN ADAMTS5 CDKN1A MMP1 LAMP1 PRKN

Column: DataSheet1.docx-1-Protein
Caption: Click here for additional data file
Genes (15): SOX9 ADAMTS5 MAP1LC3B RPL13A LAMP1 TOMM20 ACAN IL6 MMP13 BAX PINK1 GAPDH CASP3 MMP1 TCEAL1

Column: DataSheet1.docx-2-Gene
Caption: Click here for additional data file
Genes (13): BGLAP CDKN1A CDKN2A SOX9 TP53 MMP13 IL6 NFKB1 ACAN SPP1 ADAMTS5 COL2A1 MMP1

Column: DataSheet1.docx-3-Antibody
Caption: Click here for additional data file
Genes (12): PINK1 MAP1LC3B TOMM20 SOX9 GAPDH LAMP1 COL2A1 BAX CASP3 ACAN TCEAL1 MMP13
